Source: Rummagene, which extracts columns of genes from supplementary tables. Genes are given as human symbols even where the study used another organism, and not in the table's order.

Genes (2166): A2M, AAAS, AAK1, AAMDC, AARSD1, ABCC1, ABCC4, ABCC9, ABCF1, ABHD16A, ABI1, ABI2, ABL1, ABLIM1, ABLIM2, ABLIM3, ABRA, ACAA2, ACACB, ACADM, ACADVL, ACAP1, ACAP2, ACAT1, ACBD5, ACIN1, ACO1, ACO2, ACOT13, ACSL1, ACSS2, ACTA1, ACTBL2, ACTN2, ACTN3, ACTR10, ACTR1A, ACYP2, ADAM17, ADCY2, ADCY9, ADD1, ADD2, ADD3, ADIPOQ, ADNP, ADSL, ADSS1, AFAP1L1, AFDN, AFF4, AGAP1, AGAP3, AGBL1, AGFG1, AGFG2, AGL, AGO1, AGTR1, AHCY, AHCYL2, AHNAK, AHNAK2, AHSP, AIFM1, AK1, AK2, AK3, AKAP1, AKAP12, AKAP13, AKAP17A, AKAP4, AKAP6, AKAP9, AKT1S1, AKT2, ALAD, ALDH1A1, ALDH2, ALDH3A2, ALDH4A1, ALDH5A1, ALDH9A1, ALDOA, ALDOC, ALG9, ALKBH5, ALPK3, ALS2, AMOT, AMOTL1, AMPD1, AMPD3, ANAPC1, ANGPT1, ANK1, ANK2, ANK3, ANKHD1, ANKIB1, ANKRD17, ANKRD2, ANKRD26, ANKRD28, ANKRD42, ANKRD54, ANKS1A, ANP32B, ANXA1, ANXA11, ANXA5, ANXA6, ANXA7, ANXA9, AP3B1, AP3D1, APC, API5, APOA1, APOB, APOBEC2, APOL1, APOO, APOOL, APPL1, APRT, AQP4, ARAF, ARFGAP2, ARFGEF1, ARFGEF2, ARGLU1, ARHGAP12, ARHGAP17, ARHGAP21, ARHGAP35, ARHGDIA, ARHGEF10L, ARHGEF11, ARHGEF12, ARHGEF15, ARHGEF16, ARHGEF17, ARHGEF2, ARHGEF40, ARHGEF6, ARID1A, ARK2N, ARL13A, ARPP19, ARPP21, ARRB1, ARVCF, ASMTL, ASPM, ASPSCR1, ASS1, ATAD1, ATAD5, ATF7, ATG16L1, ATG2A, ATG2B, ATG9A, ATN1, ATP1A1, ATP1A2, ATP1B4, ATP2A1, ATP2A2, ATP2B1, ATP5F1A, ATP5F1B, ATP5F1C, ATP5F1D, ATP5MK, ATP5PB, ATP5PD, ATP5PF, ATP5PO, ATP6V0A4, ATP8A1, ATP8B3, ATRX, ATXN1, ATXN1L, ATXN2L, BABAM1, BAG1, BAG2, BAG3, BAG6, BAZ1B, BAZ2B, BCAP31, BCCIP, BCKDHA, BCKDK, BCL2L13, BCLAF1, BET1, BICD2, BIN1, BIN2, BIRC6, BLTP1, BLTP3B, BLVRB, BNIP3, BNIP3L, BOD1L1, BOLA1, BORCS6, BPGM, BRD4, BSG, BUD13, C10orf71, C11orf52, C11orf96, C1orf116, C2CD2L, C3, C6orf47, CA1, CA14, CA2, CA3, CABP7, CACNA1S, CACNB1, CACNB3, CALD1, CALML3, CALU, CAMK2A, CAMK2B, CAMK2D, CAMK2G, CAMLG, CAMSAP1, CAMSAP2, CAND2, CANX, CAP2, CAPN1, CAPN2, CAPN3, CAPZA2, CAPZB, CARHSP1, CARS1, CASC3, CASKIN2, CASQ1, CASQ2, CAST, CASZ1, CAT, CAV1, CAV2, CAVIN1, CAVIN2, CAVIN4, CBLN4, CBX1, CBX3, CC2D2A, CCDC124, CCDC146, CCDC15, CCDC171, CCDC180, CCDC25, CCDC28B, CCDC43, CCDC6, CCDC78, CCDC85A, CCDC86, CCDC88A, CCDC92, CCDC9B, CCNK, CCNL1, CCNL2, CCNY, CCNYL1, CCS, CCT2, CCT3, CCT4, CCT6A, CCT8, CD2AP, CD2BP2, CD300LF, CD44, CDC26, CDC42EP1, CDHR2, CDK11B, CDK13, CDK16, CDK17, CDK7, CDKN1B, CDS2, CDV3, CENPF, CENPV, CEP128, CEP170, CEP350, CEP68, CERT1, CETN2, CFAP44, CFHR2, CFL1, CFL2, CHAMP1, CHCHD3, CHCHD6, CHD4, CHD8, CHID1, CHMP2B, CHN1, CIC, CIRBP, CISD1, CKB, CKM, CKMT1A, CKMT2, CLASP1, CLASP2, CLASRP, CLDN5, CLEC16A, CLEC4F, CLIC4, CLINT1, CLIP1, CLIP2, CLIP4, CLK2, CLN6, CLSPN, CLSTN1, CLUH, CMBL, CMPK1, CMTM4, CMYA5, CNBP, CNOT10, CNOT12, CNOT3, CNTN6, CNTRL, COASY, COBL, COBLL1, COIL, COL1A1, COL1A2, COL3A1, COL6A1, COL6A3, COPB2, COPS5, COQ8A, COQ9, CORO6, COX4I1, COX5A, COX5B, COX7B, COX7C, COXFA4, CPEB3, CPEB4, CPLX1, CPPED1, CPSF7, CPT1B, CRACDL, CRAT, CREB3, CRELD2, CRIP2, CRK, CRKL, CRTC1, CRTC3, CRYAB, CRYZ, CS, CSDE1, CSMD2, CSNK1D, CSNK1E, CSNK1G1, CSPP1, CSRP1, CSRP3, CSTB, CSTF3, CTNNA1, CTNNA3, CTNNB1, CTNND1, CTPS1, CTPS2, CTR9, CTSD, CTSK, CTTN, CUL3, CUL4A, CUTC, CWC22, CWF19L2, CXorf38, CYB5B, CYB5R1, CYB5R3, CYC1, CYFIP2, DAG1, DAPK2, DAPL1, DBI, DBN1, DBNL, DCAF11, DCAF5, DCAF6, DCAF8, DCLK1, DCP1A, DCP1B, DCTN2, DCTPP1, DDA1, DDB1, DDB2, DDX3X, DDX41, DDX46, DDX50, DDX51, DECR1, DEK, DENND1A, DENND1B, DENND4A, DENND4B, DENND4C, DENND5B, DENR, DEPTOR, DES, DGKG, DHCR7, DHRS7C, DHX29, DIDO1, DKC1, DLAT, DLD, DLGAP4, DLST, DMD, DMTN, DNAH6, DNAJA4, DNAJB2, DNAJB6, DNAJC2, DNAJC21, DNAJC28, DNM1L, DNMT3A, DNPH1, DOCK2, DOCK4, DOCK7, DOCK9, DOK1, DOP1B, DPF2, DPM1, DPYSL2, DPYSL3, DRC4, DROSHA, DST, DSTN, DTD1, DTNA, DTNB, DTX3L, DUSP28, DUSP3, DVL1, DYNC1I1, DYNC1I2, DYNC1LI1, DYNLT5, DYSF, E2F1, EAF1, EBAG9, ECH1, ECHDC1, ECI1, ECI2, EDC3, EDC4, EEA1, EEF1A2, EEF1B2, EEF1D, EEF1G, EEF2, EEF2K, EEPD1, EFR3A, EGFR, EHBP1, EHBP1L1, EHD2, EI24, EIF2A, EIF2S2, EIF3B, EIF3D, EIF3G, EIF3J, EIF4B, EIF4E, EIF4EBP1, EIF4EBP3, EIF4ENIF1, EIF4G1, EIF4G2, EIF4G3, EIF5B, ELF1, ELOA, ELP4, EMC1, EMCN, EMD, EML3, EML4, EMX2, ENAH, ENDOD1, ENO1, ENO3, ENSA, ENTREP1, EP300, EP400, EPB41, EPB41L1, EPB41L2, EPB41L3, EPG5, EPHX1, EPN1, EPN2, EPPK1, EPRS1, EPS15, EPS15L1, ERBIN, ERC1, ERCC5, ERLIN2, ESCO1, ESD, ESYT1, ESYT2, ETFA, ETFB, ETFDH, EVI5, EVL, EXOC1, EXOC2, EXOC7, EXOSC9, EYA4, F11R, FAAP100, FABP3, FAHD1, FAM114A2, FAM124B, FAM135A, FAM219A, FAM234A, FAM234B, FAM53C, FARP1, FBLN2, FBN1, FBP2, FBXO42, FCHO2, FERMT2, FGA, FGD5, FGF13, FGF17, FGFR1, FH, FHL1, FHL3, FHOD1, FHOD3, FILIP1, FILIP1L, FIP1L1, FITM1, FKBP15, FKBP1A, FKBP3, FKBP5, FLCN, FLII, FLNA, FLNC, FLOT1, FMNL1, FN1, FN3K, FNBP1, FNBP1L, FOXC1, FOXJ3, FOXK1, FREM1, FRMD3, FRY, FSD2, FSIP2, FTH1, FUOM, FURIN, FXR1, FXR2, FXYD1, FYCO1, FYTTD1, G3BP1, GAB1, GABARAPL2, GALNTL6, GAPDH, GAPVD1, GAS2L1, GATAD2B, GBE1, GBF1, GC, GCFC2, GDI2, GEMIN5, GHR, GIGYF1, GIGYF2, GINS4, GIT2, GJB1, GLE1, GLOD4, GLP1R, GLRX, GLYR1, GMPR2, GMPS, GNE, GNGT2, GNL1, GOLGA4, GOLGA5, GOLGB1, GOLM2, GOT1, GOT2, GP1BB, GPAM, GPATCH8, GPD1, GPD1L, GPHN, GPI, GPN1, GPN3, GPR173, GPRC5B, GPRC5C, GPT, GRB10, GRB2, GREB1L, GRHPR, GRSF1, GSK3A, GSK3B, GSR, GSS, GSTO1, GSTP1, GSTZ1, GTF2F1, GTF2F2, GTF3C1, GTF3C3, GYG1, GYS1, H1-0, H1-10, H1-4, H3-7, H4C1, HABP4, HADH, HADHA, HADHB, HAGH, HAS1, HBA1, HBB, HBD, HBS1L, HDAC1, HDAC2, HDAC3, HDAC4, HDAC7, HDGF, HDGFL2, HDLBP, HEBP2, HECTD1, HERC1, HEXIM2, HIBADH, HIBCH, HIC1, HINT1, HIPK3, HIRIP3, HIVEP2, HK1, HMGA1, HMGN1, HMGN3, HNRNPA1, HNRNPA2B1, HNRNPA3, HNRNPC, HNRNPD, HNRNPK, HNRNPL, HNRNPU, HNRNPUL2, HOMER3, HOOK3, HP1BP3, HRC, HS1BP3, HSDL2, HSF1, HSP90AA1, HSP90AB1, HSP90B1, HSPA12B, HSPA2, HSPA4, HSPA5, HSPA8, HSPA9, HSPB1, HSPB2, HSPB3, HSPB6, HSPB7, HSPB8, HSPD1, HSPE1, HSPG2, HSPH1, HTATSF1, HTR2A, HTR2C, HTT, HUWE1, HYCC1, IAH1, IARS2, IBTK, IDH1, IDH2, IDH3A, IDH3G, IDI2, IFI16, IGF2R, IGFBP5, IKBKG, IL16, IL6R, ILF3, ILKAP, IMMT, IMPA1, INPPL1, INTS13, INTS3, IQSEC1, IQSEC2, IQUB, IRAG1, IRF2BP1, IRF2BP2, IRF2BPL, IRS1, IRS2, ISCU, ISOC1, ISYNA1, ITGA4, ITGA5, ITIH2, ITPRID2, ITPRIPL2, ITSN1, ITSN2, IVNS1ABP, IWS1, JCAD, JHY, JPH1, JPH2, JPT1, JSRP1, JUP, KALRN, KANK1, KANK2, KANK3, KBTBD11, KCNB1, KCNJ11, KCNJ8, KCNN3, KCNQ5, KCTD12, KCTD3, KCTD9, KDM1B, KDM5C, KGD4, KHDRBS2, KHNYN, KIAA0408, KIAA0825, KIAA0930, KIAA1143, KIAA1191, KIAA1217, KIAA1671, KIF13A, KIF13B, KIF1B, KIF1C, KIF21A, KIF3C, KLC1, KLC2, KLC4, KLF3, KLHL24, KLHL40, KLHL41, KMT2A, KMT2B, KMT2C, KMT2D, KMT2E, KNG1, KPNA3, KPNA4, KPNA6, KRI1, KRIT1, KRR1, KSR1, KTN1, L1TD1, LAMA2, LAMB1, LAMC1, LAMTOR1, LANCL1, LARP1, LARP1B, LARP4B, LARP7, LAS1L, LASP1, LATS2, LBX1, LDB3, LDHA, LDHB, LDLRAP1, LEMD2, LEMD3, LENG1, LEO1, LGALS1, LGALSL, LIFR, LIG3, LIMA1, LIMCH1, LIMD1, LIMK1, LIPE, LMCD1, LMNA, LMNB2, LMO7, LMOD1, LMOD2, LMOD3, LPIN1, LPP, LRBA, LRCH4, LRFN2, LRIG1, LRP1, LRPAP1, LRRC2, LRRC20, LRRC45, LRRC47, LRRCC1, LRRFIP2, LSM14A, LSMEM1, LSP1, LTBP1, LUZP1, LYAR, LYN, LYST, LZTS1, MACF1, MACO1, MACROD1, MAF1, MAGEA8, MALRD1, MAOA, MAOB, MAP1A, MAP1B, MAP1S, MAP2, MAP2K2, MAP2K6, MAP3K4, MAP3K7, MAP4, MAP4K3, MAP4K4, MAP4K5, MAP7D1, MAP7D3, MAPK1, MAPK12, MAPK14, MAPK1IP1L, MAPK3, MAPKAP1, MAPKBP1, MAPRE2, MAPT, MARCKS, MARCKSL1, MARK1, MARK2, MARK3, MAST2, MAST4, MATR3, MAVS, MB, MBLAC1, MBP, MCF2L, MCM2, MCM9, MCMBP, MCRIP2, MCRS1, MDC1, MDH1, MDH2, MDN1, MECP2, MECR, MED1, MED12, MED13L, MEF2A, MEF2C, MEF2D, MEGF10, MEOX2, MEPCE, MEPE, METAP2, METTL3, MFAP2, MFF, MGAT5B, MGST3, MIA2, MIA3, MIB2, MICAL3, MICALL1, MIDEAS, MIEF1, MINDY4B, MIS18BP1, MKNK2, MKRN2, MLEC, MLF1, MLF2, MLIP, MLLT1, MME, MMS22L, MORC1, MORC2, MPDZ, MPI, MPPE1, MPRIP, MROH2B, MRPL16, MS4A1, MSANTD4, MSN, MST1, MT-CO2, MT-CO3, MT-ND4, MTA1, MTDH, MTFR1L, MTHFD1, MTM1, MTMR10, MTMR3, MTMR6, MTOR, MTPN, MTRES1, MTSS2, MUSK, MUSTN1, MVB12A, MVB12B, MXI1, MXRA7, MYBBP1A, MYBPC1, MYBPC2, MYBPH, MYCBP2, MYCT1, MYEF2, MYH1, MYH10, MYH11, MYH13, MYH14, MYH16, MYH2, MYH3, MYH4, MYH6, MYH7, MYH7B, MYH8, MYH9, MYL1, MYL11, MYL2, MYL3, MYL5, MYL6B, MYLK, MYLK2, MYLK3, MYLK4, MYO18A, MYO18B, MYO1C, MYO1D, MYO5A, MYO9A, MYO9B, MYOF, MYOM1, MYOM2, MYOM3, MYOT, MYOZ1, MYOZ2, MYOZ3, MYPN, MYT1L, N4BP1, NAA10, NAA15, NAA30, NAALADL1, NACA, NAP1L4, NATD1, NAV1, NAXE, NBAS, NBEA, NBN, NCBP1, NCBP2, NCK1, NCK2, NCKAP5L, NCKIPSD, NCOA7, NCOR1, NCOR2, NDRG1, NDRG2, NDRG3, NDUFA10, NDUFA6, NDUFA7, NDUFA8, NDUFAB1, NDUFB1, NDUFB11, NDUFB3, NDUFB5, NDUFS1, NDUFS2, NDUFS3, NDUFS4, NDUFS7, NDUFV1, NDUFV2, NDUFV3, NEB, NECAP2, NEK3, NEK4, NEK9, NELFE, NEMF, NES, NEXN, NF2, NFATC1, NFIA, NFIB, NFIC, NFIX, NFX1, NFYC, NGFR, NHERF1, NIBAN1, NIBAN2, NID1, NID2, NIF3L1, NIFK, NIPBL, NIPSNAP2, NKTR, NLRP2, NMD3, NME1, NMNAT1, NMNAT3, NMT1, NMT2, NNT, NOC2L, NOLC1, NOP56, NOP58, NOPCHAP1, NOS1, NOS3, NPDC1, NPEPPS, NPM1, NQO2, NRAP, NRBP1, NRDC, NSF, NSFL1C, NSMCE4A, NSRP1, NT5C, NT5C1A, NTHL1, NUCB1, NUCKS1, NUCLEOLIN, NUFIP2, NUMA1, NUP107, NUP155, NUP188, NUP205, NUP214, NUP37, NUP98, OBSCN, OCIAD1, OCIAD2, OCRL, OGDH, OGFOD3, OGFR, OLA1, OPA1, OPTN, OSBP, OSBPL11, OSBPL1A, OSBPL6, OSBPL7, OSBPL9, OTUD4, OTUD5, OTUD7B, OXR1, OXSR1, P2RY8, P4HB, PABIR1, PACRGL, PACS1, PACS2, PACSIN3, PADI2, PAGR1, PAICS, PAK1, PAK2, PALLD, PALM, PALM2AKAP2, PALMD, PANK2, PANK4, PARD3, PARG, PARK7, PARN, PARP1, PARVB, PATL1, PBDC1, PBK, PBXIP1, PCBD1, PCBP1, PCBP2, PCDH1, PCF11, PCGF6, PCM1, PCMT1, PCNP, PCNT, PCNX1, PCYOX1, PCYT1A, PCYT2, PDAP1, PDCD4, PDCD5, PDCD6IP, PDE4D, PDGFRA, PDHA1, PDHB, PDHX, PDIA3, PDIA6, PDLIM1, PDLIM3, PDLIM4, PDLIM5, PDLIM7, PDS5A, PDS5B, PEA15, PEAR1, PEBP1, PECAM1, PELP1, PEPD, PER1, PER2, PERM1, PFKFB1, PFKFB2, PFKFB3, PFKM, PFN1, PFN2, PGAM2, PGAM5, PGK1, PGK2, PGLS, PGM1, PGM2L1, PGM3, PGM5, PGRMC1, PGRMC2, PHACTR2, PHACTR4, PHB1, PHB2, PHF2, PHF20L1, PHIP, PHKA1, PHKA2, PHKB, PHKG1, PHLDB1, PHLDB2, PHPT1, PHRF1, PI4K2A, PI4KA, PI4KB, PIK3C2G, PIK3CD, PIK3R3, PIP5K1A, PITX3, PJA2, PKM, PKN1, PKN2, PKP2, PKP4, PLAA, PLCB3, PLCD3, PLCL1, PLCL2, PLEC, PLEKHF1, PLEKHF2, PLEKHG3, PLEKHO2, PLIN3, PLIN4, PLIN5, PLN, PLPP7, PLXDC2, PLXNA1, PLXNC1, PML, PMVK, PNISR, PNKP, PNN, PNPLA7, PNPO, PODNL1, POGZ, POLM, POLR1A, POLR2A, POLR3C, POP1, POPDC1, POPDC2, POPDC3, POTEI, PPA2, PPAN, PPBP, PPFIA1, PPFIBP1, PPHLN1, PPIF, PPIG, PPIL2, PPM1J, PPP1R10, PPP1R12A, PPP1R12B, PPP1R14A, PPP1R1A, PPP1R2, PPP1R21, PPP1R3A, PPP1R3D, PPP1R3F, PPP1R7, PPP1R9B, PPP2R3A, PPP2R5A, PPP2R5C, PPP2R5D, PPP3CB, PPP3CC, PPP6R2, PRAG1, PRAM1, PRAMEF18, PRDX1, PRDX2, PRDX3, PRDX5, PRDX6, PREP, PRKAA1, PRKAA2, PRKAB1, PRKAB2, PRKACA, PRKAG2, PRKAG3, PRKAR1A, PRKAR1B, PRKAR2A, PRKAR2B, PRKCD, PRKCE, PRKCH, PRKCQ, PRKD2, PRKN, PRKRA, PROB1, PROX1, PRPF3, PRPF38B, PRPF40B, PRPSAP2, PRR33, PRRC2A, PRRC2C, PRRG1, PRRT2, PRUNE2, PSEN1, PSIP1, PSMA1, PSMA2, PSMA3, PSMA4, PSMA5, PSMA6, PSMA7, PSMA8, PSMB1, PSMB2, PSMB4, PSMB5, PSMB6, PSMC5, PSMD1, PSMD11, PSMD14, PSMD2, PSMD3, PTBP2, PTDSS2, PTGES3, PTGES3L, PTGR1, PTGR2, PTK2, PTMA, PTMS, PTPN11, PTPN12, PTPN14, PTPN21, PTPN23, PTPN3, PTPRA, PTPRC, PUM1, PUM2, PURB, PUS1, PUSL1, PWP1, PXDNL, PXN, PYGM, QDPR, RAB11FIP5, RAB12, RAB7A, RAB9B, RABEP1, RABGAP1, RABGEF1, RABGGTA, RABL6, RAD23A, RAD23B, RAF1, RALBP1, RALGAPA2, RALGAPB, RALY, RAN, RANBP10, RANBP2, RAPGEF1, RASGRF2, RASGRP2, RASIP1, RAVER1, RB1CC1, RBAK, RBBP6, RBKS, RBM10, RBM12B, RBM15, RBM15B, RBM17, RBM20, RBM25, RBM26, RBM33, RBM39, RBM5, RBM6, RBM8A, RBMX, RCC1, RCHY1, RCOR1, RCSD1, REEP1, REEP3, RELCH, REPS1, RERE, RETREG3, RFTN1, RGL2, RGS3, RIC8A, RILPL1, RIMS1, RIN1, RIPOR1, RMDN3, RNF11, RNF113A, RNF123, RNF168, RNF25, RNF31, RNPC3, ROCK2, RPL11, RPL15, RPL24, RPL31, RPL34, RPL3L, RPL4, RPL5, RPL7A, RPL8, RPLP2, RPN1, RPRD2, RPS27, RPS3, RPS3A, RPS5, RPS6, RPS6KA3, RPS6KB1, RPTOR, RPUSD2, RRAD, RRAGC, RRAS2, RREB1, RSF1, RSL1D1, RSRC2, RTCB, RTN2, RTN3, RTN4, RYR1, S100A1, S100A9, SAFB, SAMD4A, SAMM50, SAR1B, SASH1, SBDS, SBF1, SCAF1, SCAF4, SCAF8, SCAMP3, SCARF1, SCCPDH, SCFD1, SCLT1, SCN4A, SCRIB, SCRN2, SDAD1, SDC2, SDHA, SDHB, SDS, SEC16A, SEC24B, SEC31A, SEC61B, SEC62, SELENBP1, SELENOW, SERBP1, SERF2, SERINC1, SERPINA1, SERPINA10, SERPINB1, SERPINB6, SERPINC1, SESN1, SETD3, SETX, SF3A1, SF3B2, SFSWAP, SGCA, SGCB, SGPP1, SGTA, SH2B1, SH2B2, SH2D3C, SH3BGR, SH3BP2, SH3BP4, SH3BP5L, SH3D19, SH3GL1, SH3KBP1, SH3PXD2A, SHANK1, SHANK3, SHE, SHROOM3, SHROOM4, SIK2, SIK3, SIPA1, SIRT1, SIRT2, SKIC2, SLAIN2, SLC12A2, SLC16A1, SLC16A3, SLC20A2, SLC25A11, SLC25A12, SLC25A20, SLC25A3, SLC25A4, SLC26A6, SLC2A4, SLC33A1, SLC35D1, SLC37A4, SLC38A1, SLC41A3, SLC4A1, SLC4A1AP, SLC4A7, SLC66A2, SLC7A2, SLC8A3, SLC9A1, SLC9A2, SLC9A7, SLK, SLTM, SLU7, SMAD2, SMAD3, SMARCA2, SMARCC1, SMARCC2, SMC3, SMC5, SMC6, SMG1, SMG9, SMIM23, SMTN, SMTNL1, SMTNL2, SMYD1, SNAPC3, SND1, SNIP1, SNRK, SNRNP200, SNRNP70, SNTA1, SNTB1, SNTB2, SNW1, SNX13, SNX14, SNX15, SNX17, SNX4, SOD1, SOD2, SON, SORBS1, SORBS2, SORBS3, SORT1, SOX6, SP100, SP110, SPAG7, SPAG9, SPARCL1, SPAST, SPATA2, SPECC1, SPECC1L, SPEF2, SPEG, SPEN, SPIDR, SPTAN1, SPTB, SPTBN1, SQOR, SQSTM1, SRC, SRCIN1, SRFBP1, SRGAP3, SRL, SRPK1, SRPK3, SRRM1, SRRM2, SRRT, SRSF1, SRSF10, SRSF11, SRSF2, SRSF9, SSB, SSH1, SSH3, SSRP1, ST14, STAC3, STARD10, STARD7, STAU1, STBD1, STIM1, STIP1, STK10, STK11, STK11IP, STK3, STK38L, STMN1, STOM, STOML2, STOX1, STRIP2, STRN, STRN3, STRN4, STT3B, STX4, STX7, STXBP2, SUCLA2, SUCLG1, SUGP2, SUMO1, SUN2, SUPT5H, SUPT6H, SUPV3L1, SURF6, SVIL, SYBU, SYMPK, SYNC, SYNE1, SYNE2, SYNGR2, SYNJ1, SYNM, SYNPO, SYNPO2, SYNPO2L, SYNRG, SYPL2, SZRD1, TACC2, TAF2, TAF7, TAGLN, TALDO1, TAMALIN, TANK, TAOK1, TAPBPL, TBC1D1, TBC1D10B, TBC1D15, TBC1D22A, TBC1D24, TBC1D4, TBC1D5, TBC1D9B, TBKBP1, TBX15, TBXA2R, TCAP, TCEA1, TCEA3, TCEAL3, TCOF1, TCP1, TDRD12, TEAD1, TENM2, TERF2IP, TES, TEX2, TEX44, TF, TFEB, TFIP11, TGFB1I1, TGFBI, TGOLN2, THEMIS2, THOC2, THRAP3, THSD1, THUMPD1, THYN1, TJAP1, TJP1, TJP2, TLE3, TLE4, TLN1, TLN2, TLR10, TM9SF4, TMC4, TMCC1, TMCC3, TMEM109, TMEM11, TMEM214, TMEM230, TMEM233, TMEM237, TMEM245, TMEM255A, TMEM38A, TMEM94, TMOD4, TMPO, TMT1A, TMUB1, TMX1, TMX4, TNIK, TNK2, TNNC1, TNNC2, TNNI1, TNNI2, TNNT1, TNNT3, TNRC6A, TNRC6C, TNS1, TNS2, TNS3, TOM1, TOM1L1, TOM1L2, TOMM70, TOP2B, TOR1AIP1, TOR3A, TP53BP1, TP53BP2, TP53I11, TP53RK, TPD52L1, TPD52L2, TPI1, TPM1, TPM3, TPPP, TPR, TRA2A, TRA2B, TRAF1, TRAFD1, TRAPPC12, TRAPPC9, TRDN, TRIM16, TRIM24, TRIM25, TRIM28, TRIM3, TRIM72, TRIML2, TRIP10, TRIP11, TRIP12, TRPT1, TSC2, TSC22D2, TSLIG2, TTC3, TTC33, TTC7B, TTLL10, TTN, TTPAL, TTR, TUBB, TUBB4B, TUFM, TULP4, TUT4, TUT7, TWF2, TXLNA, TXLNB, TXN, TXNL1, TXNRD3, TYW2, U2AF2, U2SURP, UBA1, UBA6, UBAC1, UBAP2L, UBE2D1, UBE2L3, UBE2O, UBE2V1, UBE4B, UBFD1, UBR3, UBR4, UBR5, UBXN6, UCHL3, UFD1, UFL1, UGGT1, UGP2, ULK1, UNC80, UPF2, UQCRB, UQCRC1, UQCRC2, UQCRH, UQCRQ, URB2, USH1G, USO1, USP10, USP11, USP14, USP15, USP16, USP24, USP29, USP39, USP4, USP47, USP5, USP54, USP8, UTP20, VAPA, VAPB, VCAM1, VCAN, VCL, VCPIP1, VDAC1, VDAC2, VDAC3, VGLL2, VIM, VIPAS39, VIRMA, VPS13D, VPS26A, VPS35L, VPS4A, VPS4B, VPS50, VPS8, VSIG4, VWA3A, WASF2, WBP4, WDFY4, WDR1, WDR11, WDR20, WDR24, WDR26, WDR37, WDR44, WDR47, WDR59, WDR62, WDR70, WDR76, WDR77, WFS1, WIPF3, WNK1, WNK2, WNT8A, WRAP53, WRNIP1, WWC2, WWC3, WWP2, XIRP1, XIRP2, XRN2, YAP1, YBX1, YBX3, YIF1B, YOD1, YTHDC1, YWHAB, YWHAE, YWHAG, YWHAZ, ZBED4, ZBTB17, ZBTB21, ZBTB7A, ZC3H11A, ZC3H12C, ZC3H13, ZC3H15, ZC3H18, ZC3H4, ZC3H8, ZC3HC1, ZCCHC14, ZCCHC8, ZDHHC11, ZDHHC5, ZFAND5, ZFHX3, ZFP36, ZFP36L1, ZFP91, ZFPM2, ZFR, ZFYVE19, ZFYVE26, ZHX3, ZMYM4, ZMYND8, ZNF234, ZNF296, ZNF318, ZNF362, ZNF365, ZNF506, ZNF546, ZNF638, ZNF641, ZNF721, ZNF768, ZNF804A, ZNF90, ZNHIT3, ZNRF1, ZNRF2, ZRANB2, ZSWIM8, ZYX, ZZEF1
Column: mmc2.xlsx-A_Insulin_table-Gene_names

Paper: PMC12208332 (part 1 of 3)
